Paper: PMC6536986
Source: Rummagene, which extracts columns of genes from supplementary tables. Genes are given as human symbols even where the study used another organism, and not in the table's order.

Column: 1940347.f3.xlsx-Sheet1-Supplementary_Table_3_List_of_genes
Caption: Supplementary Table 3: list of genes  Click here for additional data file
Genes (321): FASTKD1, GINS2, IGF2BP2, SLC20A1, XRCC3, NCAPG, AKT1, MBNL1, FLNB, ETV4, MT2A, NDC1, DTL, CENPN, UCK2, MAK16, SPTSSA, ASPM, COLGALT1, UBE2N, DHX15, GALE, ANP32E, PLAUR, MAFB, CEP55, BIRC5, CDC6, TMPO, ACTN1, NUP153, PID1, UPP1, POLE3, MTHFD1, TTLL12, NIF3L1, PRDX1, DUT, TIPIN, BARD1, C11orf24, GPNMB, DNAJC10, DNM1L, KIF4A, FERMT1, BCS1L, FKBP1B, NUP85, WSB1, SUCLG2, SEC23B, CYP51A1, LDLR, GINS1, PAGR1, H2AZ1, AGFG1, USP1, CDCP1, RCC1, HAT1, CSE1L, FAM3C, FOSL2, ARL4C, CKAP5, RAP1GDS1, P3H4, NUP205, PAICS, PTTG1, MPRIP, BNIP3L, MT1HL1, LYPLA1, UBA1, CAP1, MRPL35, EIF4A1, DEPDC1, TCF4, LRP8, ACOT9, NSD2, CAD, PDLIM7, MCM7, PLOD3, RANBP1, DUSP4, AURKA, SOX4, SRD5A1, SERPINE2, ACACA, MCM3, DDX11, FEN1, H2AZ2, RANGRF, EIF4B, NOLC1, CCT2, EEF1E1, SHISAL1, YWHAH, GFPT1, AQR, FOXM1, NUP107, EHD1, GUSB, PLEK2, ANAPC5, SF3B3, MAP4K4, ZWILCH, CDC7, ILF3, RAI14, KIF2C, CLPB, PDIA6, NUDT15, TIMELESS, NT5DC2, CRYAB, GEMIN6, IGFBP2, HPCAL1, TEAD4, MRPL17, ZWINT, CKS1B, PREB, ELOVL6, MCM4, ELK3, NUP188, ME2, DSG3, MRPL3, CEP57, NDC80, NASP, CALM2, CMC2, SF3A1, AMIGO2, PRPS1, EFEMP1, WBP11, PRPF4, CSNK2A1, CHAF1A, DCAF15, DUSP6, PUM1, UAP1, SRSF10, ACTB, NOP10, PHLDA1, HMBS, RRM2, CDCA3, PTGES3, PFN1, FOSL1, PRPF40A, EPHA2, SRSF4, UBE2K, DHFR, SERPINA3, DVL1, SNRPB, NOC2L, TFRC, CENPA, CDKN3, SKP2, SH3TC1, SRCAP, NCAPG2, PLK1, RPA3, PRMT5, IMPA1, VRK1, PRKDC, FN1, TUBG1, METTL3, POLQ, CNOT7, SRPK1, CKS2, CDC45, TFB1M, TNFRSF12A, ARF4, SMARCA4, CAMSAP2, TTI1, FLNA, MSH6, FGFBP1, PHC2, RNF138, NUSAP1, MANF, THBS1, LDHA, FKBP4, VCL, SNRPF, RACGAP1, ALG8, CDC25A, UCHL5, NT5E, EIF5B, GSN, COL4A2, ACTG1, LARP4, LAMC2, RPLP0, SMC4, CALM1, POLRMT, RFC3, BBOX1, ARHGDIA, SCD, MCM2, HACD3, MCM6, PRC1, APOE, SUPT16H, NUP37, IMPDH1, RNASEH2A, STK39, RFWD3, SRSF11, ODC1, CDK1, ZNF277, RND3, SNRPA1, EXPH5, MT1F, SMS, KRT10, GCN1, PGK1, PHTF2, CAPRIN2, TPRKB, GNB1, CCNF, IRAK1, EGR1, ITGB5, SPRY2, SAMD4A, CDK2, RPL39, CUTC, PPL, LEPR, PSMB2, ITGA3, MCUR1, DBF4, RBM25, BLM, TTK, DNAJC9, EMC1, HJURP, DROSHA, PITRM1, MT1X, SMTN, POP7, MUS81, TXN, PPP2R2A, KDELR2, IDI1, POLA1, EXOSC8, XPO6, HSP90B1, ANXA5, STK17A, PSMC4, PARP2, RAB40B, FANCI, SSB, DCAF10, PALLD, MYH9, MACROD1, SAE1, TRIP13, MELK, GOLPH3L, BCAR3, PRDX3, SQLE, PMS1, HPS1, SRRM1
